Paper: PMC6110172
Gene lists read by software from the paper's tables and supplementary files (Rummagene). Names were converted to human gene symbols, whatever the organism studied; row order is not kept.

Column: fgene-09-00326.nxml--Positional_Candidate_Genes_and_Location
Genes (14): ANKRD50 B3GALNT2 CASZ1 ETV1 FAT4 GPR137B HMG20A LACTB LINGO1 NTPCR SCIN SPRY1 SULT1B1 TARDBP
